Gene lists read by software from the paper's tables and supplementary files (Rummagene). Names were converted to human gene symbols, whatever the organism studied; row order is not kept.

Genes (43): BCAT1, VIL1, A2ML1, QPRT, RNF225, ZBED2, CLDN3, NOX1, IL1RN, ALOX15B, TGM1, CLRN3, ECM1, MMP9, YBX2, MLXIPL, GOLT1A, SBSN, PPL, ANKRD33B, AMBP, EMP1, CCL15, ASCL2, ACY3, NEFL, FOXE1, PRAP1, USH1G, RNF157, WNK4, GBP6, ALOX12, PCK1, GPA33, PDX1, NEFM, MIEN1, TMEM74B, AHNAK2, SACK1C, ANXA1, PINLYP
Column: vaccines-10-01721.nxml--Gene
Caption: we identified 48 genes that were differentially expressed between the high- and low-risk groups (**Table 2**)  Differentially expressed genes between high and low-risk groupsKRT16P2RNF225FOXE1USH1GBCAT1MIEN1MLXIPLPPLTMEM74BNEFMGBP6KRT16P6ALOX15BAHNAK2AMBPMIR559ALOX12PCK1PDX1PINLYPFAM83CANXA1YBX2MIR3189NOX1MMP9EMP1SBSNCCL15ACY3ASCL2IL1RNA2ML1TGM1NEFLCLRN3QPRTVIL1WNK4GOLT1AANKRD33BCLDN3PRAP1ZBED2ECM1GPA33BCAN-AS1RNF157

Paper: PMC9610070
